Paper: PMC5062749 (part 3 of 6)
Source: Rummagene, which extracts columns of genes from supplementary tables. Genes are given as human symbols even where the study used another organism, and not in the table's order.

Column: Table1.XLSX-Anterior_Cingulate_Cortex-Ensembl
Genes (1645): A2M, AAGAB, AAMDC, AASDHPPT, ABCB4, ABCB9, ABCC3, ABCC6, ABCD4, ABCE1, ABCF1, ABCG2, ABHD10, ABHD13, ABHD14B, ABI1, ABI2, ABR, ABRAXAS2, ACACB, ACADL, ACAN, ACAT2, ACLY, ACOT7, ACOT8, ACSM1, ACSM3, ACTG1, ACTL6B, ACTL8, ACTR1A, ACTR2, ADAM33, ADAM7, ADAM9, ADAMTSL4, ADGRA2, ADGRB3, ADGRL2, ADH1B, ADH5, ADISSP, ADK, ADNP2, ADO, ADRA1D, ADSL, ADSS2, AFF1, AGA, AGK, AGRN, AHCY, AK5, AK9, AKAP3, AKAP8, AKT3, AKTIP, ALAS1, ALCAM, ALDH3B1, ALDOA, ALG13, ALG5, ALOX12, ALX3, AMBRA1, AMDHD2, ANAPC10, ANAPC5, ANK2, ANKH, ANKMY2, ANKRD12, ANKRD16, ANKRD40CL, ANKRD6, ANP32A, ANXA13, ANXA2, ANXA7, ANXA9, AOX1, AP1G1, AP1S1, AP2M1, AP3B2, AP5M1, APEX1, API5, APLP2, APOBEC2, APPL1, ARAP1, ARF4, ARF5, ARFGEF1, ARFGEF3, ARFIP2, ARHGAP33, ARHGDIG, ARHGEF1, ARHGEF15, ARHGEF9, ARID4A, ARIH1, ARL1, ARL8B, ARMC8, ARPC1A, ARPP21, ARR3, ARSD, ASB4, ASB9, ASCL3, ASGR2, ASMT, ATF2, ATG101, ATG12, ATG13, ATG5, ATL2, ATMIN, ATN1, ATOSB, ATOX1, ATP2A1, ATP2A3, ATP5F1A, ATP5MC1, ATP6V0A1, ATP6V0B, ATP6V0C, ATP6V0D1, ATP6V1A, ATP6V1B2, ATP6V1C1, ATP6V1E1, ATP6V1G2, ATRX, ATXN7L3B, AZIN1, B2M, B3GALNT1, B3GALT1, B4GALT1, B4GALT6, BABAM1, BABAM2, BBS5, BCAM, BCAP29, BCKDHA, BCKDK, BCL2L1, BCLAF1, BCLAF1P2, BECN1, BEX1, BEX4, BGN, BHLHE40, BICD2, BIRC5, BLK, BLTP1, BLTP3B, BMP1, BMP7, BMPR2, BNIP3, BPNT2, BRCC3, BST2, BTF3L4, BTN3A1, BTN3A2, BUB3, BZW1, C11orf16, C11orf21, C1QBP, C1orf21, C1orf216, C4orf33, C5orf22, C7, C8B, C8orf33, C9, CAB39, CACFD1, CACNA1I, CACNB2, CALB2, CALY, CAMK1G, CAMK2D, CAMKK2, CAMSAP1, CAMSAP2, CANX, CAP2, CAPN6, CAPN9, CAPRIN1, CAPZA2, CAPZB, CARD14, CARS1, CASD1, CASP10, CASR, CAV1, CAVIN3, CBLN3, CCDC25, CCDC28A, CCDC28B, CCDC32, CCDC97, CCL16, CCL17, CCL18, CCN3, CCND2, CCNG2, CCNH, CCNJ, CCNT2, CCR4, CCR7, CCSER2, CCT2, CCT5, CD164, CD200, CD207, CD24, CD248, CD33, CD34, CD40, CD48, CD59, CD6, CDA, CDC14A, CDC25A, CDC27, CDC37L1, CDC40, CDC50A, CDC5L, CDH10, CDH15, CDHR5, CDK17, CDK5, CDK7, CDK8, CDKN2A, CDKN2D, CDR2, CDV3, CEACAM6, CEACAM7, CELSR3, CENPX, CEP170, CEP55, CEP57, CEP68, CERS6, CETN2, CETP, CFAP20, CFB, CHCHD2, CHCHD7, CHDH, CHIC1, CHMP1B, CHN1, CIAO2B, CIDEB, CIMIP6, CKAP5, CLASP2, CLCA1, CLCN3, CLCN4, CLCN7, CLCNKB, CLDN18, CLDN4, CLDN8, CLINT1, CLPP, CLPTM1, CLTC, CMA1, CMAS, CMKLR1, CNBP, CNGB3, CNIH4, CNMD, CNOT7, CNOT8, CNST, CNTN1, CNTNAP2, COA1, COL11A2, COL6A1, COL8A2, COLEC10, COMMD10, COMMD9, COPS2, COPS8, COQ10B, COQ8B, CORO1A, CORO1C, COX6A1, COX6C, COX8A, CPB1, CPSF2, CREB1, CREM, CRHBP, CRHR2, CRIP2, CRLF2, CSF1, CSH1, CSHL1, CSNK1A1, CSNK1D, CSNK2A1, CSPG4, CST7, CSTF2T, CTAG1A, CTAG1B, CTAG2, CTDSPL2, CTF1, CUEDC2, CUL2, CUL3, CUTC, CXADR, CYB5B, CYC1, CYP21A2, CYP2C18, CYP2C9, CYP3A4, CYP3A7, CYP4F2, CYRIA, CYSRT1, CYTL1, DAGLB, DAPK2, DAZAP2, DCHS1, DCK, DCTD, DCTN4, DCTPP1, DCUN1D4, DCX, DDA1, DDOST, DDT, DDX10, DDX11, DDX42, DEFA4, DENND1C, DENND2D, DENND5B, DERL1, DGUOK, DHCR24, DHPS, DHRS11, DHRS7B, DHX15, DLAT, DLD, DLEC1, DLG1, DLG3, DLGAP1, DMWD, DNAJA1, DNAJA3, DNAJB9, DNAJC10, DNAJC12, DNAJC18, DNAJC6, DNAJC7, DNM3, DOCK6, DOK1, DPP3, DPP8, DPY19L1, DPYSL4, DR1, DRD3, DUSP3, DVL2, DYNC2LI1, DYRK2, EAPP, EBF1, EBF3, EBLN2, EDA, EDDM3B, EDEM3, EEF1E1, EFCC1, EFEMP2, EFR3A, EHD1, EIF1, EIF2B3, EIF2S1, EIF3I, EIF3J, EIF4B, EIF4E3, EIF4G3, EIF5A, EIF5AL1, EIPR1, ELMO1, ELMO2, ELOVL4, ELP5, EMB, EMC1, EMC3, EML1, ENC1, ENO1, ENPP4, ENSA, ENY2, EOLA1, EOLA2, EPAS1, EPB42, EPCIP, EPHA4, EPHX3, EPPIN, EPS8L1, EPX, ERBB4, ERC2, ERGIC1, ERI3, ERO1A, ESR1, ESR2, ETF1, EXOSC4, EXOSC5, EXTL2, F5, FAM107A, FAM114A1, FAM13A, FAM162A, FAM168B, FAM32A, FAM76B, FANCA, FARSA, FASLG, FASTK, FBXL15, FBXO21, FBXO28, FBXO3, FBXO34, FBXW11, FBXW2, FCAR, FCGBP, FDFT1, FDPS, FEN1, FEV, FGF1, FGF12, FGF14, FGF18, FGF23, FGF5, FHL1, FJX1, FKBP10, FKBP11, FLCN, FLNA, FLNB, FLOT1, FMO2, FOXC2, FOXD2, FOXI1, FOXJ3, FRMD3, FSD1L, FUCA1, FXR1, FXYD2, FXYD5, FYCO1, FYTTD1, FZD9, G2E3, G3BP2, GABARAPL2, GABRA5, GABRB3, GABRD, GAD1, GADD45GIP1, GALNT1, GALNT2, GAPDH, GATB, GATD3, GCLC, GDAP1, GDF15, GDI2, GEMIN2, GET3, GFI1, GFM2, GFPT1, GGT5, GH1, GH2, GHITM, GIN1, GJA4, GJB3, GLB1, GLO1, GLOD4, GLP1R, GLS, GLYAT, GMFB, GMPR2, GNAQ, GNB5, GNGT2, GOLGA5, GOLT1B, GORASP2, GP1BA, GPAA1, GPHN, GPNMB, GPR153, GPR22, GPR3, GPRASP1, GPS1, GPS2, GPX1, GPX4, GRIA1, GRIK1, GRIN2A, GRIN2B, GRPEL1, GSPT1, GTF2B, GTF2F1, GTF2H1, GTF2H5, GTF3C3, GTPBP4, GTPBP6, GTSE1, GUCY1B1, GULP1, GYPC, GZMA, HACD3, HAND2, HAP1, HBB, HBS1L, HCCS, HCRTR2, HGD, HHIPL2, HIC1, HIC2, HIGD1B, HIGD2A, HIKESHI, HKDC1, HLA-A, HLA-C, HLA-F, HMCES, HMG20B, HMGB3, HMGCR, HMGCS1, HMGN4, HMOX2, HNRNPA3, HNRNPC, HOXA11, HOXB8, HPCAL1, HRG, HS2ST1, HSD11B2, HSD17B14, HSF2, HSP90AB1, HSPA13, HSPA14, HSPA4, HSPA4L, HSPD1, HTATSF1, HTD2, HTN3, HTR4, HTRA2, HYAL4, HYCC1, ICA1L, ICAM4, IDH3A, IDH3B, IDI1, IDS, IFI27, IFITM1, IFNA10, IFNA14, IFNA16, IFNA17, IFNA2, IFNA4, IFNA5, IFNA7, IFNG, IL15, IL1RN, IL20RB, IL22RA1, IL2RG, IL36A, IL9, ILF2, ILRUN, IMP3, IMP4, IMPA1, INPP4A, INPP5A, INSIG1, INSIG2, IQGAP1, ISCA1, ITGA10, ITGA7, ITGB4, ITIH5, ITM2A, ITPA, ITPR3, IVL, JAKMIP2, JMJD1C, JPT1, KBTBD2, KBTBD4, KCNAB1, KCNH6, KCNIP2, KCNJ3, KCNJ5, KCNJ8, KCNMB1, KCNMB3, KCTD16, KDELR2, KERA, KHNYN, KIAA0586, KIAA1549L, KIF20A, KIF2A, KIF3C, KIF4A, KIFAP3, KIR3DL1, KISS1, KLF9, KLHL7, KLK10, KLK13, KLK14, KLK2, KMT2B, KPNA1, KPNA3, KPNA5, KPNB1, KRT12, KRT35, KRT5, KRTAP1-1, KRTAP1-3, KSR1, L3MBTL1, LAMA3, LAMB2, LAMC2, LANCL1, LANCL2, LAP3, LCAT, LCMT1, LDHA, LDHB, LECT2, LEF1, LEPROTL1, LETMD1, LGALS8, LHX6, LIAS, LIMS2, LMBR1, LMBRD1, LMBRD2, LMNA, LMO4, LOC102724023, LORICRIN, LOX, LPO, LRP10, LRP12, LRP5, LRP8, LRRC7, LRRC8B, LSM12, LSM4, LSM7, LTBP2, LTK, LY6G5C, LYPLA1, LYRM1, MACO1, MACROH2A1, MAD2L1BP, MAGEC1, MAGED1, MAGEH1, MAGI1, MAK16, MAN1A1, MAN1A2, MAP1LC3B, MAP2K1, MAP2K4, MAP2K7, MAP3K20, MAP4, MAP4K1, MAPK1, MAPK10, MAPK6, MAPK9, MARCHF5, MARCHF6, MARCHF7, MARCKS, MASP1, MAST4, MAT2B, MBNL2, MC1R, MC2R, MCAT, MCF2, MCTP1, MDH1, MEAF6, MEAK7, MED12, MED13L, MED21, MED6, MED7, MED8, MEF2A, MEF2C, METTL13, MFAP4, MFF, MFN1, MFN2, MFNG, MFSD12, MGST2, MIER2, MIER3, MIF, MINDY3, MKI67, MKRN1, MKS1, MLH1, MLLT11, MMP19, MMP25, MMP26, MMP7, MOB4, MORF4L2, MPHOSPH9, MPI, MPO, MPP1, MPZ, MRPL13, MRPL17, MRPL35, MRPL39, MRPL44, MRPL46, MRPL49, MRPS10, MRPS11, MRPS17, MRPS2, MRPS27, MRPS30, MRPS34, MRPS35, MRPS7, MRS2, MS4A12, MS4A2, MS4A5, MSH2, MSMO1, MSR1, MSRB3, MTCH2, MTDH, MTMR2, MTMR4, MUC1, MUC16, MUC3A, MUC4, MUTYH, MVK, MVP, MYB, MYH14, MYH15, MYH2, MYO16, MYO7A, MYOM1, MYSM1, N4BP2L1, NAA50, NAALADL1, NAGK, NALF2, NAMPT, NAPG, NAV3, NBN, NCK1, NCOA1, NCOR1, NCOR2, NDFIP2, NDN, NDRG3, NDUFA2, NDUFAF4, NDUFB11, NDUFB6, NDUFS3, NECAP1, NECTIN3, NEDD8, NEGR1, NEK8, NFATC1, NFKB2, NFYB, NFYC, NHSL1, NID1, NIPSNAP1, NIPSNAP2, NKX3-1, NLGN1, NNAT, NNT, NOAZFP, NOLC1, NOMO3, NONO, NOP10, NOP16, NOTCH3, NOVA1, NOX1, NPIPA1, NPIPA2, NPIPA3, NPIPA5, NPIPA7, NPIPA8, NPIPA9, NPR3, NPTN, NQO1, NR0B2, NR5A2, NRBP1, NRIP1, NSDHL, NSF, NSG1, NSG2, NTF3, NTRK3, NUDT11, NUDT21, NUDT4, NUDT4B, NUP210, NUP50, NUP58, NYX, OAS3, OASL, OAZ1, OAZ2, OLAH, OPA1, OPCML, OPN1SW, OR3A1, OR7C1, ORC1, ORC4, ORC5, OSBP, OSTM1, OTUB1, OXR1, P2RY2, P4HB, PADI4, PAFAH1B1, PAFAH1B3, PANK3, PANX1, PAPPA, PAPSS2, PARD3, PARP12, PASK, PATL1, PATZ1, PAX3, PAX8, PBX1, PBXIP1, PCCB, PCDHA9, PCDHB12, PCLAF, PCMT1, PCYT1B, PDCD6, PDE4B, PDGFRB, PDHB, PDIA6, PDK2, PDS5A, PDS5B, PDZK1IP1, PEF1, PELO, PENK, PEX11B, PEX14, PEX19, PEX2, PEX3, PEX5, PFDN2, PGAM1, PGAM4, PGF, PGK1, PGM2L1, PGR, PGRMC1, PHF8, PIAS1, PIAS2, PID1, PIH1D1, PIK3CA, PIK3CB, PIK3CD, PIK3R1, PIN1, PISD, PITHD1, PIWIL2, PJA2, PKIA, PKLR, PLA2G5, PLAA, PLAAT1, PLCB1, PLCD1, PLCL2, PLD3, PLK2, PLOD1, PLPPR4, PMM1, PMPCA, PNLIP, PNMA8A, PNO1, PODNL1, POFUT2, POLB, POLE3, POLQ, POLR2C, POLR2E, POLR2G, PON1, POP7, POPDC2, POU2F2, POU3F1, POU5F1, POU5F1B, PPIF, PPIL2, PPIP5K1, PPM1A, PPM1E, PPP1CA, PPP1R2B, PPP2CA, PPP2R2A, PPP2R5C, PPP2R5E, PPP3CB, PPP3R1, PPP6C, PQBP1, PRDX3, PREPL, PRKACB, PRKAG2, PRKAR1A, PRKCB, PRKD2, PRKDC, PRKX, PRMT2, PRMT2IP, PRMT5, PRNP, PROP1, PRP4K, PRPF18, PRPS1, PRR16, PSD3, PSG5, PSG6, PSG9, PSIP1, PSMB1, PSMB3, PSMB4, PSMB5, PSMB6, PSMC3, PSMC3IP, PSMC6, PSMD10, PSMD11, PSMD8, PSPC1, PSTPIP1, PTAFR, PTGES, PTGES3, PTH, PTP4A1, PTPN11, PTPN4, PTPRD, PTPRH, PTPRR, PUF60, PUM1, PXDN, RAB11FIP2, RAB14, RAB21, RAB22A, RAB28, RAB33A, RAB3B, RAB3GAP1, RAB5A, RAB6A, RAB6B, RABAC1, RABEP1, RABIF, RAD1, RAD21, RAD51C, RAD54L, RAE1, RAMP2, RANBP2, RANBP9, RANGAP1, RAP1GDS1, RASA1, RASL12, RBBP4, RBFOX2, RBM11, RBM12, RBM18, RBM22, RBM23, RBM25, RBPMS, RCOR3, REEP1, REEP5, REXO2, RFC3, RFX1, RGPD1, RGPD2, RGPD3, RGPD4, RGPD5, RGPD6, RGPD8, RGS1, RGS3, RGS4, RGS7, RHAG, RHO, RHOA, RHOT1, RICTOR, RIOK3, RIOX2, RIT2, RMND1, RNASE2, RNASE3, RNASEH1, RNASET2, RND3, RNF103, RNF14, RNF146, RNF186, RNF19B, RNF34, RNF38, RNF41, RNMT, ROBO3, ROR1, RPA2, RPA3, RPL29, RPP14, RPRD1A, RPS4X, RPS6KA3, RPS6KC1, RRAGB, RRM1, RRN3, RRP15, RSBN1, RTEL1, RTN3, RUNX3, RWDD2A, S100A14, SACS, SAE1, SAGE1, SARDH, SARS1, SCAF8, SCAMP1, SCAND1, SCG2, SCMH1, SCNN1B, SCRIB, SDHAF1, SDHB, SDHC, SEC13, SEC23A, SEC23IP, SEC24B, SEH1L, SELENOT, SELENOW, SEMA3G, SEPHS2, SEPSECS, SEPTIN11, SERINC3, SERPINF1, SERPINF2, SESN3, SETX, SF3A3, SF3B5, SFTPB, SGCA, SGPP1, SH2D3A, SHOC2, SIAH1, SIGLEC7, SIM2, SKAP2, SKIC3, SKP1, SLAIN2, SLBP, SLC19A1, SLC1A1, SLC1A7, SLC22A2, SLC22A6, SLC25A11, SLC25A14, SLC25A27, SLC25A3, SLC25A32, SLC25A36, SLC25A46, SLC26A3, SLC2A13, SLC2A4RG, SLC34A1, SLC35B1, SLC39A6, SLC39A8, SLC44A5, SLC4A8, SLC6A15, SLC6A2, SLC7A5, SLC9A6, SLK, SMAD2, SMAD6, SMAP1, SMARCA1, SMARCA2, SMIM7, SMO, SMS, SMTN, SMYD3, SNAI1, SNAP25, SNAPC3, SNCA, SNED1, SNRPB, SNUPN, SNW1, SNX10, SNX17, SNX2, SNX4, SOCS5, SOD1, SORBS3, SOX13, SOX17, SP140, SPAG11A, SPAG11B, SPATA7, SPG21, SPINK5, SPINT2, SPIRE1, SPN, SPRED1, SPTBN1, SPTLC1, SQLE, SRCAP, SRD5A1, SRP72, SRPK2, SRPK3, SRRM2, SRSF10, SRSF3, SRSF7, SS18L2, SSBP2, SSH3, SSR2, SST, SSX2IP, SSX3, ST3GAL4, ST3GAL5, ST6GALNAC2, ST6GALNAC5, STAG3, STAU2, STIP1, STMN1, STOML2, STX4, STXBP5, STYK1, STYXL1, SUCLG1, SULT1B1, SULT1C2, SULT2A1, SUPT16H, SUPT4H1, SUSD4, SYCP1, SYDE1, SYMPK, SYN2, SYNJ1, SYNPO, TAB1, TACR1, TACSTD2, TAF7, TAF9, TAF9B, TAGLN3, TAS2R9, TASP1, TBC1D9, TBCB, TBCC, TBL1X, TBL1XR1, TBX2, TBX21, TBX5, TCAIM, TCEAL1, TCERG1, TCF3, TCF7, TCHH, TCIRG1, TENT5C, TES, TFAP2A, TFEB, TFPI2, TGFBR2, TGIF2, THAP10, TIA1, TIAM1, TIE1, TIMELESS, TIMM10, TIMM10B, TIMM17A, TIMM23B, TKTL1, TLK2, TM2D1, TM6SF1, TMCO1, TMED2, TMED3, TMED5, TMEM135, TMEM14A, TMEM160, TMEM161B, TMEM177, TMEM208, TMEM230, TMEM258, TMEM267, TMEM35A, TMEM41B, TMEM63A, TMEM70, TMEM74, TMEM87B, TMEM9B, TMPRSS4, TMSB10, TMSB4X, TNFAIP2, TNFRSF10B, TNFRSF11B, TNFRSF18, TNFRSF21, TNFRSF25, TNFSF11, TNFSF14, TNFSF15, TNIP2, TNK1, TNKS, TNS1, TOMM20, TOMM22, TOMM70, TOP2A, TOP2B, TOPBP1, TOR1A, TOX3, TOX4, TP53, TP63, TPD52, TPI1, TPPP2, TPSAB1, TPSB2, TRA2B, TRADD, TRAPPC3, TRAPPC4, TRHDE, TRIB2, TRIM15, TRIM2, TRIM23, TRIM32, TRIM37, TRIM62, TRIOBP, TRMT112, TRO, TROAP, TRPC1, TRPV3, TRUB1, TSKU, TSN, TSNAX, TSPYL4, TTBK1, TTC19, TTC22, TTC33, TTLL5, TTPAL, TUBA1A, TUBA1B, TUBA1C, TUBB, TUBB2A, TUBB3, TUBG1, TUBG2, TUBGCP3, TUSC2, TUSC3, TXNIP, TXNRD1, UACA, UBA5, UBALD1, UBE2A, UBE2D4, UBE2I, UBE2K, UBE2L3, UBE2M, UBE2N, UBE2S, UBE4B, UBL3, UBXN2B, UBXN4, UCHL1, UCHL5, UFD1, UFM1, UHMK1, ULK2, UNC80, UNC93A, UPK1B, UQCRFS1, USF2, USH1C, USP10, USP12, USP14, USP15, USP25, USP32, USP46, USP7, UTP18, VAMP4, VAPA, VAT1, VDAC1, VGLL1, VIPR2, VNN2, VPS28, VSNL1, VWA1, VXN, WAPL, WARS1, WBP4, WDFY1, WDFY3, WDR26, WDR48, WFDC6, WHRN, WIZ, WNT6, WTAP, WTIP, WWC3, XPNPEP1, XPNPEP2, XRCC5, XRCC6, YAF2, YIPF5, YPEL5, YTHDC2, YWHAH, YWHAZ, ZBP1, ZBTB40, ZBTB47, ZBTB7B, ZCCHC10, ZCCHC24, ZCCHC3, ZDHHC13, ZDHHC17, ZDHHC21, ZDHHC4, ZFAND1, ZFAND5, ZFP28, ZFR, ZMAT3, ZMIZ2, ZMYM4, ZMYND11, ZNF3, ZNF43, ZNF446, ZNF500, ZNF541, ZNF609, ZNF639, ZNF692, ZNF706, ZNF710, ZNF711, ZNF77, ZNHIT3, ZNRD2, ZSWIM8

Column: Table1.XLSX-Anterior_Cingulate_Cortex-Symbol
Genes (1629): A2M, AAGAB, AAMDC, AASDHPPT, ABCB4, ABCB9, ABCC3, ABCC6, ABCD4, ABCE1, ABCF1, ABCG2, ABHD10, ABHD13, ABHD14B, ABI1, ABI2, ABR, ABRAXAS2, ACACB, ACADL, ACAN, ACAT2, ACLY, ACOT7, ACOT8, ACSM1, ACSM3, ACTG1, ACTL6B, ACTL8, ACTR1A, ACTR2, ADAM33, ADAM7, ADAM9, ADAMTSL4, ADGRA2, ADGRB3, ADGRL2, ADH1B, ADH5, ADISSP, ADK, ADNP2, ADO, ADRA1D, ADSL, ADSS2, AFF1, AGA, AGK, AGRN, AHCY, AK5, AK9, AKAP3, AKAP8, AKT3, AKTIP, ALAS1, ALCAM, ALDH3B1, ALDOA, ALG13, ALG5, ALOX12, ALX3, AMBRA1, AMDHD2, ANAPC10, ANAPC5, ANK2, ANKH, ANKMY2, ANKRD12, ANKRD16, ANKRD40CL, ANKRD6, ANP32A, ANXA13, ANXA2, ANXA7, ANXA9, AOX1, AP1G1, AP1S1, AP2M1, AP3B2, AP5M1, APEX1, API5, APLP2, APOBEC2, APPL1, ARAP1, ARF4, ARF5, ARFGEF1, ARFGEF3, ARFIP2, ARHGAP33, ARHGDIG, ARHGEF1, ARHGEF15, ARHGEF9, ARID4A, ARIH1, ARL1, ARL8B, ARMC8, ARPC1A, ARPP21, ARR3, ARSD, ASB4, ASB9, ASCL3, ASGR2, ASMT, ATF2, ATG101, ATG12, ATG13, ATG5, ATL2, ATMIN, ATN1, ATOSB, ATOX1, ATP2A1, ATP2A3, ATP5F1A, ATP5MC1, ATP6V0A1, ATP6V0B, ATP6V0C, ATP6V0D1, ATP6V1A, ATP6V1B2, ATP6V1C1, ATP6V1E1, ATP6V1G2, ATRX, ATXN7L3B, AZIN1, B2M, B3GALNT1, B3GALT1, B4GALT1, B4GALT6, BABAM1, BABAM2, BBS5, BCAM, BCAP29, BCKDHA, BCKDK, BCL2L1, BCLAF1, BCLAF1P2, BECN1, BEX1, BEX4, BGN, BHLHE40, BICD2, BIRC5, BLK, BLTP1, BLTP3B, BMP1, BMP7, BMPR2, BNIP3, BPNT2, BRCC3, BST2, BTF3L4, BTN3A1, BTN3A2, BUB3, BZW1, C11orf16, C11orf21, C1QBP, C1orf21, C1orf216, C4orf33, C5orf22, C7, C8B, C8orf33, C9, CAB39, CACFD1, CACNA1I, CACNB2, CALB2, CALY, CAMK1G, CAMK2D, CAMKK2, CAMSAP1, CAMSAP2, CANX, CAP2, CAPN6, CAPN9, CAPRIN1, CAPZA2, CAPZB, CARD14, CARS1, CASD1, CASP10, CASR, CAV1, CAVIN3, CBLN3, CCDC25, CCDC28A, CCDC28B, CCDC32, CCDC97, CCL16, CCL17, CCL18, CCND2, CCNG2, CCNH, CCNJ, CCNT2, CCR4, CCR7, CCSER2, CCT2, CCT5, CD164, CD200, CD207, CD24, CD248, CD33, CD34, CD40, CD48, CD59, CD6, CDA, CDC14A, CDC25A, CDC27, CDC37L1, CDC40, CDC50A, CDC5L, CDH10, CDH15, CDHR5, CDK17, CDK5, CDK7, CDK8, CDKN2A, CDKN2D, CDR2, CDV3, CEACAM6, CEACAM7, CELSR3, CEP170, CEP55, CEP57, CEP68, CERS6, CETN2, CETP, CFAP20, CFB, CHCHD2, CHCHD7, CHDH, CHIC1, CHMP1B, CHN1, CIAO2B, CIDEB, CIMIP6, CKAP5, CLASP2, CLCA1, CLCN3, CLCN4, CLCN7, CLCNKB, CLDN18, CLDN4, CLDN8, CLINT1, CLPP, CLPTM1, CLTC, CMA1, CMAS, CMKLR1, CNBP, CNGB3, CNIH4, CNMD, CNOT7, CNOT8, CNST, CNTN1, CNTNAP2, COA1, COL11A2, COL6A1, COL8A2, COLEC10, COMMD10, COMMD9, COPS2, COPS8, COQ10B, COQ8B, CORO1A, CORO1C, COX6A1, COX6C, COX8A, CPB1, CPSF2, CREB1, CREM, CRHBP, CRHR2, CRIP2, CRLF2, CSF1, CSH1, CSHL1, CSNK1A1, CSNK1D, CSNK2A1, CSPG4, CST7, CSTF2T, CTAG1A, CTAG1B, CTAG2, CTDSPL2, CTF1, CUEDC2, CUL2, CUL3, CUTC, CXADR, CYB5B, CYC1, CYP21A2, CYP2C18, CYP2C9, CYP3A4, CYP3A7, CYP4F2, CYRIA, CYSRT1, CYTL1, DAGLB, DAPK2, DAZAP2, DCHS1, DCK, DCTD, DCTN4, DCTPP1, DCUN1D4, DCX, DDA1, DDOST, DDT, DDX10, DDX11, DDX42, DEFA4, DENND1C, DENND2D, DENND5B, DERL1, DGUOK, DHCR24, DHPS, DHRS11, DHRS7B, DHX15, DLAT, DLD, DLEC1, DLG1, DLG3, DLGAP1, DMWD, DNAJA1, DNAJA3, DNAJB9, DNAJC10, DNAJC12, DNAJC18, DNAJC6, DNAJC7, DNM3, DOCK6, DOK1, DPP3, DPP8, DPY19L1, DPYSL4, DR1, DRD3, DUSP3, DVL2, DYNC2LI1, DYRK2, EAPP, EBF1, EBF3, EBLN2, EDA, EDDM3B, EDEM3, EEF1E1, EFCC1, EFEMP2, EFR3A, EHD1, EIF1, EIF2B3, EIF2S1, EIF3I, EIF3J, EIF4B, EIF4E3, EIF4G3, EIF5A, EIF5AL1, EIPR1, ELMO1, ELMO2, ELOVL4, ELP5, EMB, EMC1, EMC3, EML1, ENC1, ENO1, ENPP4, ENSA, ENY2, EOLA1, EOLA2, EPAS1, EPB42, EPCIP, EPHA4, EPHX3, EPPIN, EPS8L1, EPX, ERBB4, ERC2, ERGIC1, ERI3, ERO1A, ESR1, ESR2, ETF1, EXOSC4, EXOSC5, EXTL2, F5, FAM107A, FAM114A1, FAM13A, FAM162A, FAM168B, FAM32A, FAM76B, FANCA, FARSA, FASLG, FASTK, FBXL15, FBXO21, FBXO28, FBXO3, FBXO34, FBXW11, FBXW2, FCAR, FCGBP, FDFT1, FDPS, FEN1, FEV, FGF1, FGF12, FGF14, FGF18, FGF23, FGF5, FHL1, FJX1, FKBP10, FKBP11, FLCN, FLNA, FLNB, FLOT1, FMO2, FOXC2, FOXD2, FOXI1, FOXJ3, FRMD3, FSD1L, FUCA1, FXR1, FXYD2, FXYD5, FYCO1, FYTTD1, FZD9, G2E3, G3BP2, GABARAPL2, GABRA5, GABRB3, GABRD, GAD1, GADD45GIP1, GALNT1, GALNT2, GAPDH, GATB, GATD3, GCLC, GDAP1, GDF15, GDI2, GEMIN2, GET3, GFI1, GFM2, GFPT1, GGT5, GH1, GH2, GHITM, GIN1, GJA4, GJB3, GLB1, GLO1, GLOD4, GLP1R, GLS, GLYAT, GMFB, GMPR2, GNAQ, GNB5, GNGT2, GOLGA5, GOLT1B, GORASP2, GP1BA, GPAA1, GPHN, GPNMB, GPR153, GPR22, GPR3, GPRASP1, GPS1, GPS2, GPX1, GPX4, GRIA1, GRIK1, GRIN2A, GRIN2B, GRPEL1, GSPT1, GTF2B, GTF2F1, GTF2H1, GTF2H5, GTF3C3, GTPBP4, GTPBP6, GTSE1, GUCY1B1, GULP1, GYPC, GZMA, HACD3, HAND2, HAP1, HBB, HBS1L, HCCS, HCRTR2, HGD, HHIPL2, HIC1, HIC2, HIGD1B, HIGD2A, HIKESHI, HKDC1, HLA-A, HLA-C, HLA-F, HMCES, HMG20B, HMGB3, HMGCR, HMGCS1, HMGN4, HMOX2, HNRNPA3, HNRNPC, HOXA11, HOXB8, HPCAL1, HRG, HS2ST1, HSD11B2, HSD17B14, HSF2, HSP90AB1, HSPA13, HSPA14, HSPA4, HSPA4L, HSPD1, HTATSF1, HTN3, HTR4, HTRA2, HYAL4, HYCC1, ICA1L, ICAM4, IDH3A, IDH3B, IDI1, IDS, IFI27, IFITM1, IFNA10, IFNA14, IFNA16, IFNA17, IFNA2, IFNA4, IFNA5, IFNA7, IFNG, IL15, IL1RN, IL20RB, IL22RA1, IL2RG, IL36A, IL9, ILF2, ILRUN, IMP3, IMP4, IMPA1, INPP4A, INPP5A, INSIG1, INSIG2, IQGAP1, ISCA1, ITGA10, ITGA7, ITGB4, ITIH5, ITM2A, ITPA, ITPR3, IVL, JAKMIP2, JMJD1C, JPT1, KBTBD2, KBTBD4, KCNAB1, KCNH6, KCNIP2, KCNJ3, KCNJ5, KCNJ8, KCNMB1, KCNMB3, KCTD16, KDELR2, KERA, KHNYN, KIAA0586, KIAA1549L, KIF20A, KIF2A, KIF3C, KIF4A, KIFAP3, KIR3DL1, KISS1, KLF9, KLHL7, KLK10, KLK13, KLK14, KLK2, KMT2B, KPNA1, KPNA3, KPNA5, KPNB1, KRT12, KRT35, KRT5, KRTAP1-1, KRTAP1-3, KSR1, L3MBTL1, LAMA3, LAMB2, LAMC2, LANCL1, LANCL2, LAP3, LCAT, LCMT1, LDHA, LDHB, LECT2, LEF1, LEPROTL1, LETMD1, LGALS8, LHX6, LIAS, LIMS2, LMBR1, LMBRD1, LMBRD2, LMNA, LMO4, LOX, LPO, LRP10, LRP12, LRP5, LRP8, LRRC7, LRRC8B, LSM12, LSM4, LSM7, LTBP2, LTK, LY6G5C, LYPLA1, LYRM1, MACO1, MACROH2A1, MAD2L1BP, MAGEC1, MAGED1, MAGEH1, MAGI1, MAK16, MAN1A1, MAN1A2, MAP1LC3B, MAP2K1, MAP2K4, MAP2K7, MAP4, MAP4K1, MAPK1, MAPK10, MAPK6, MAPK9, MARCKS, MASP1, MAST4, MAT2B, MBNL2, MC1R, MC2R, MCAT, MCF2, MCTP1, MDH1, MEAF6, MEAK7, MED12, MED13L, MED21, MED6, MED7, MED8, MEF2A, MEF2C, METTL13, MFAP4, MFF, MFN1, MFN2, MFNG, MFSD12, MGST2, MIER2, MIER3, MIF, MINDY3, MKI67, MKRN1, MKS1, MLH1, MLLT11, MMP19, MMP25, MMP26, MMP7, MOB4, MORF4L2, MPHOSPH9, MPI, MPO, MPP1, MPZ, MRPL13, MRPL17, MRPL35, MRPL39, MRPL44, MRPL46, MRPL49, MRPS10, MRPS11, MRPS17, MRPS2, MRPS27, MRPS30, MRPS34, MRPS35, MRPS7, MRS2, MS4A12, MS4A2, MS4A5, MSH2, MSMO1, MSR1, MSRB3, MTCH2, MTDH, MTMR2, MTMR4, MUC1, MUC16, MUC3A, MUC4, MUTYH, MVK, MVP, MYB, MYH14, MYH15, MYH2, MYO16, MYO7A, MYOM1, MYSM1, N4BP2L1, NAA50, NAALADL1, NAGK, NALF2, NAMPT, NAPG, NAV3, NBN, NCK1, NCOA1, NCOR1, NCOR2, NDFIP2, NDN, NDRG3, NDUFA2, NDUFAF4, NDUFB11, NDUFB6, NDUFS3, NECAP1, NECTIN3, NEDD8, NEGR1, NEK8, NFATC1, NFKB2, NFYB, NFYC, NHSL1, NID1, NIPSNAP1, NIPSNAP2, NKX3-1, NLGN1, NNAT, NNT, NOAZFP, NOLC1, NOMO3, NONO, NOP10, NOP16, NOTCH3, NOVA1, NOX1, NPIPA1, NPIPA2, NPIPA3, NPIPA5, NPIPA7, NPIPA8, NPR3, NPTN, NQO1, NR0B2, NR5A2, NRBP1, NRIP1, NSDHL, NSF, NTF3, NTRK3, NUDT11, NUDT21, NUDT4, NUDT4B, NUP210, NUP50, NUP58, NYX, OAS3, OASL, OAZ1, OAZ2, OLAH, OPA1, OPCML, OPN1SW, OR3A1, OR7C1, ORC1, ORC4, ORC5, OSBP, OSTM1, OTUB1, OXR1, P2RY2, P4HB, PADI4, PAFAH1B1, PAFAH1B3, PANK3, PANX1, PAPPA, PAPSS2, PARD3, PARP12, PASK, PATL1, PATZ1, PAX3, PAX8, PBX1, PBXIP1, PCCB, PCDHA9, PCDHB12, PCLAF, PCMT1, PCYT1B, PDCD6, PDE4B, PDGFRB, PDHB, PDIA6, PDK2, PDS5A, PDS5B, PDZK1IP1, PEF1, PELO, PENK, PEX11B, PEX14, PEX19, PEX2, PEX3, PEX5, PFDN2, PGAM1, PGAM4, PGF, PGK1, PGM2L1, PGR, PGRMC1, PHF8, PIAS1, PIAS2, PID1, PIH1D1, PIK3CA, PIK3CB, PIK3CD, PIK3R1, PIN1, PISD, PITHD1, PIWIL2, PJA2, PKIA, PKLR, PLA2G5, PLAA, PLAAT1, PLCB1, PLCD1, PLCL2, PLD3, PLK2, PLOD1, PMM1, PMPCA, PNLIP, PNMA8A, PNO1, PODNL1, POFUT2, POLB, POLE3, POLQ, POLR2C, POLR2E, POLR2G, PON1, POP7, POPDC2, POU2F2, POU3F1, POU5F1, POU5F1B, PPIF, PPIL2, PPIP5K1, PPM1A, PPM1E, PPP1CA, PPP1R2B, PPP2CA, PPP2R2A, PPP2R5C, PPP2R5E, PPP3CB, PPP3R1, PPP6C, PQBP1, PRDX3, PREPL, PRKACB, PRKAG2, PRKAR1A, PRKCB, PRKD2, PRKDC, PRKX, PRMT2, PRMT2IP, PRMT5, PRNP, PROP1, PRP4K, PRPF18, PRPS1, PRR16, PSD3, PSG5, PSG6, PSG9, PSIP1, PSMB1, PSMB3, PSMB4, PSMB5, PSMB6, PSMC3, PSMC3IP, PSMC6, PSMD10, PSMD11, PSMD8, PSPC1, PSTPIP1, PTAFR, PTGES, PTGES3, PTH, PTP4A1, PTPN11, PTPN4, PTPRD, PTPRH, PTPRR, PUF60, PUM1, PXDN, RAB11FIP2, RAB14, RAB21, RAB22A, RAB28, RAB33A, RAB3B, RAB3GAP1, RAB5A, RAB6A, RAB6B, RABAC1, RABEP1, RABIF, RAD1, RAD21, RAD51C, RAD54L, RAE1, RAMP2, RANBP2, RANBP9, RANGAP1, RAP1GDS1, RASA1, RASL12, RBBP4, RBFOX2, RBM11, RBM12, RBM18, RBM22, RBM23, RBM25, RBPMS, RCOR3, REEP1, REEP5, REXO2, RFC3, RFX1, RGPD1, RGPD2, RGPD3, RGPD4, RGPD5, RGPD6, RGPD8, RGS1, RGS3, RGS4, RGS7, RHAG, RHO, RHOA, RHOT1, RICTOR, RIOK3, RIOX2, RIT2, RMND1, RNASE2, RNASE3, RNASEH1, RNASET2, RND3, RNF103, RNF14, RNF146, RNF186, RNF19B, RNF34, RNF38, RNF41, RNMT, ROBO3, ROR1, RPA2, RPA3, RPL29, RPP14, RPRD1A, RPS4X, RPS6KA3, RPS6KC1, RRAGB, RRM1, RRN3, RRP15, RSBN1, RTEL1, RTN3, RUNX3, RWDD2A, S100A14, SACS, SAE1, SAGE1, SARDH, SCAF8, SCAMP1, SCAND1, SCG2, SCMH1, SCNN1B, SCRIB, SDHAF1, SDHB, SDHC, SEC13, SEC23A, SEC23IP, SEC24B, SEH1L, SELENOW, SEMA3G, SEPHS2, SEPSECS, SERINC3, SERPINF1, SERPINF2, SESN3, SETX, SF3A3, SF3B5, SFTPB, SGCA, SGPP1, SH2D3A, SHOC2, SIAH1, SIGLEC7, SIM2, SKAP2, SKIC3, SKP1, SLAIN2, SLBP, SLC19A1, SLC1A1, SLC1A7, SLC22A2, SLC22A6, SLC25A11, SLC25A14, SLC25A27, SLC25A3, SLC25A32, SLC25A36, SLC25A46, SLC26A3, SLC2A13, SLC2A4RG, SLC34A1, SLC35B1, SLC39A6, SLC39A8, SLC44A5, SLC4A8, SLC6A15, SLC6A2, SLC7A5, SLC9A6, SLK, SMAD2, SMAD6, SMAP1, SMARCA1, SMARCA2, SMIM7, SMO, SMS, SMTN, SMYD3, SNAI1, SNAP25, SNAPC3, SNCA, SNED1, SNRPB, SNUPN, SNW1, SNX10, SNX17, SNX2, SNX4, SOCS5, SOD1, SORBS3, SOX13, SOX17, SP140, SPAG11A, SPAG11B, SPATA7, SPG21, SPINK5, SPINT2, SPIRE1, SPN, SPRED1, SPTBN1, SPTLC1, SQLE, SRCAP, SRD5A1, SRP72, SRPK2, SRPK3, SRRM2, SRSF10, SRSF3, SRSF7, SS18L2, SSBP2, SSH3, SSR2, SST, SSX2IP, SSX3, ST3GAL4, ST3GAL5, ST6GALNAC2, ST6GALNAC5, STAG3, STAU2, STIP1, STMN1, STOML2, STX4, STXBP5, STYK1, STYXL1, SUCLG1, SULT1B1, SULT1C2, SULT2A1, SUPT16H, SUPT4H1, SUSD4, SYCP1, SYDE1, SYMPK, SYN2, SYNJ1, SYNPO, TAB1, TACR1, TACSTD2, TAF7, TAF9, TAF9B, TAGLN3, TAS2R9, TASP1, TBC1D9, TBCB, TBCC, TBL1X, TBL1XR1, TBX2, TBX21, TBX5, TCAIM, TCEAL1, TCERG1, TCF3, TCF7, TCHH, TCIRG1, TENT5C, TES, TFAP2A, TFEB, TFPI2, TGFBR2, TGIF2, THAP10, TIA1, TIAM1, TIE1, TIMELESS, TIMM10, TIMM10B, TIMM17A, TIMM23B, TKTL1, TLK2, TM2D1, TM6SF1, TMCO1, TMED2, TMED3, TMED5, TMEM135, TMEM14A, TMEM160, TMEM161B, TMEM177, TMEM208, TMEM230, TMEM258, TMEM267, TMEM35A, TMEM41B, TMEM63A, TMEM70, TMEM74, TMEM87B, TMEM9B, TMPRSS4, TMSB10, TMSB4X, TNFAIP2, TNFRSF10B, TNFRSF11B, TNFRSF18, TNFRSF21, TNFRSF25, TNFSF11, TNFSF14, TNFSF15, TNIP2, TNK1, TNKS, TNS1, TOMM20, TOMM22, TOMM70, TOP2A, TOP2B, TOPBP1, TOR1A, TOX3, TOX4, TP53, TP63, TPD52, TPI1, TPPP2, TPSAB1, TPSB2, TRA2B, TRADD, TRAPPC3, TRAPPC4, TRHDE, TRIB2, TRIM15, TRIM2, TRIM23, TRIM32, TRIM37, TRIM62, TRIOBP, TRMT112, TRO, TROAP, TRPC1, TRPV3, TRUB1, TSKU, TSN, TSNAX, TSPYL4, TTBK1, TTC19, TTC22, TTC33, TTLL5, TTPAL, TUBA1A, TUBA1B, TUBA1C, TUBB, TUBB2A, TUBB3, TUBG1, TUBG2, TUBGCP3, TUSC2, TUSC3, TXNIP, TXNRD1, UACA, UBA5, UBALD1, UBE2A, UBE2D4, UBE2I, UBE2K, UBE2L3, UBE2M, UBE2N, UBE2S, UBE4B, UBL3, UBXN2B, UBXN4, UCHL1, UCHL5, UFD1, UFM1, UHMK1, ULK2, UNC80, UNC93A, UPK1B, UQCRFS1, USF2, USH1C, USP10, USP12, USP14, USP15, USP25, USP32, USP46, USP7, UTP18, VAMP4, VAPA, VAT1, VDAC1, VGLL1, VIPR2, VNN2, VPS28, VSNL1, VWA1, VXN, WAPL, WARS1, WBP4, WDFY1, WDFY3, WDR26, WDR48, WFDC6, WHRN, WIZ, WNT6, WTAP, WTIP, WWC3, XPNPEP1, XPNPEP2, XRCC5, XRCC6, YAF2, YIPF5, YPEL5, YTHDC2, YWHAH, YWHAZ, ZBP1, ZBTB40, ZBTB47, ZBTB7B, ZCCHC10, ZCCHC24, ZCCHC3, ZDHHC13, ZDHHC17, ZDHHC21, ZDHHC4, ZFAND1, ZFAND5, ZFP28, ZFR, ZMAT3, ZMIZ2, ZMYM4, ZMYND11, ZNF3, ZNF43, ZNF446, ZNF500, ZNF541, ZNF609, ZNF639, ZNF692, ZNF706, ZNF710, ZNF711, ZNF77, ZNHIT3, ZNRD2, ZSWIM8

Column: Table1.XLSX-Dorsolateral_Prefrontal_Cortex-Ensembl
Genes (181): ABCA12, ACTG1, ACVR1B, ADGRF5, ADH1B, AKAP17A, ALB, ALOX12, AP1S1, APEX1, ARHGAP25, ASAP3, ASIC1, ASMTL, ATP2C1, ATP5IF1, ATP6V0A4, ATP7B, BAZ2A, BCAM, BDKRB2, BMP4, BTG4, C1orf116, CALD1, CAMSAP1, CAPN6, CCN3, CCN4, CCNG2, CDC14A, CDC25C, CEACAM1, CEBPD, CENPS-CORT, CFHR2, CFTR, CHMP2B, CLEC2B, CLIC4, COL4A3, CORT, CRLF2, CSPG5, CTDSP2, CTDSPL, CTNND2, CTTN, CXCR4, CYP4A11, CYP4A22, DDX3Y, DEGS1, DNAJB1, DPYSL4, EFHC2, EMCN, EMP1, EMP3, EPAS1, FOXF2, GADD45B, GM2A, GNAL, GNAZ, GSE1, GSTA4, GUCY2C, HAPLN1, HLA-E, HMGN4, HMOX1, HNRNPA0, HSPA6, HSPB1, ICAM2, IFI27, IL1R2, ILF3, IMPA2, ITCH, IVNS1ABP, JMJD6, KDM2A, KDM6A, KIF2C, KIR2DL4, KLHL21, KRT14, KSR1, LIF, LPIN1, MAGEF1, MAGEH1, MATN3, MCL1, MKNK2, MLLT11, MR1, MS4A2, MT1F, MTMR4, MYL6B, MYO7A, NCOA3, NLGN4Y, NME8, NUDT18, NUP98, OR1E1, PAFAH2, PAIP1, PASK, PAX2, PAX8, PDLIM5, PDZK1, PI15, PIN4, PLOD1, PLPPR3, PNPLA4, PON3, PPP2R1B, PRAF2, PRKCH, PSPN, PTPN20, PUS3, R3HCC1, RAC2, RALGPS1, RBFOX2, RBMS1, RFC5, RFPL2, RFPL3, RIMS2, SEC61G, SELP, SERBP1, SESN3, SET, SFN, SLC25A21, SLC25A6, SMARCA4, SPR, SPRR1B, SRGN, SRPK3, STC2, STOM, TCN2, TEAD4, TENT5A, TH, TM4SF4, TMSB4Y, TNFAIP6, TNFRSF25, TNMD, TOX3, TPD52L1, TPP1, TPST1, TSPYL5, TUBA1A, TUBA1B, TUBA1C, TUBB2A, TULP2, TWIST1, UPF3A, USP7, VIL1, VNN2, WSB1, WWTR1, ZKSCAN8, ZRSR2

Column: Table1.XLSX-Dorsolateral_Prefrontal_Cortex-Symbol
Genes (179): ABCA12, ACTG1, ACVR1B, ADGRF5, ADH1B, AKAP17A, ALB, ALOX12, AP1S1, APEX1, ARHGAP25, ASAP3, ASIC1, ASMTL, ATP2C1, ATP5IF1, ATP6V0A4, ATP7B, BAZ2A, BCAM, BDKRB2, BMP4, BTG4, C1orf116, CALD1, CAMSAP1, CAPN6, CCN4, CCNG2, CDC14A, CDC25C, CEACAM1, CEBPD, CENPS-CORT, CFHR2, CFTR, CHMP2B, CLEC2B, CLIC4, COL4A3, CORT, CRLF2, CSPG5, CTDSP2, CTDSPL, CTNND2, CTTN, CXCR4, CYP4A11, CYP4A22, DDX3Y, DEGS1, DNAJB1, DPYSL4, EFHC2, EMCN, EMP1, EMP3, EPAS1, FOXF2, GADD45B, GM2A, GNAL, GNAZ, GSE1, GSTA4, GUCY2C, HAPLN1, HLA-E, HMGN4, HMOX1, HNRNPA0, HSPA6, HSPB1, ICAM2, IFI27, IL1R2, ILF3, IMPA2, ITCH, IVNS1ABP, JMJD6, KDM2A, KDM6A, KIF2C, KIR2DL4, KLHL21, KRT14, KSR1, LIF, LPIN1, MAGEF1, MAGEH1, MATN3, MCL1, MKNK2, MLLT11, MR1, MS4A2, MT1F, MTMR4, MYL6B, MYO7A, NCOA3, NLGN4Y, NME8, NUDT18, NUP98, OR1E1, PAFAH2, PAIP1, PASK, PAX2, PAX8, PDLIM5, PDZK1, PI15, PIN4, PLOD1, PNPLA4, PON3, PPP2R1B, PRAF2, PRKCH, PSPN, PTPN20, PUS3, R3HCC1, RAC2, RALGPS1, RBFOX2, RBMS1, RFC5, RFPL2, RFPL3, RIMS2, SEC61G, SELP, SERBP1, SESN3, SET, SFN, SLC25A21, SLC25A6, SMARCA4, SPR, SPRR1B, SRGN, SRPK3, STC2, STOM, TCN2, TEAD4, TENT5A, TH, TM4SF4, TMSB4Y, TNFAIP6, TNFRSF25, TNMD, TOX3, TPD52L1, TPP1, TPST1, TSPYL5, TUBA1A, TUBA1B, TUBA1C, TUBB2A, TULP2, TWIST1, UPF3A, USP7, VIL1, VNN2, WSB1, WWTR1, ZKSCAN8, ZRSR2

Column: Table1.XLSX-Frontal_Cortex-Ensembl
Genes (33): ACAT2, ASMTL, CD99, DDX3X, DHRSX, EIF1AY, EIF2S3, GTPBP6, HSFY1, KDM5C, KDM5D, KDM6A, KRTAP24-1, NLGN4Y, PCDH11X, PCDH11Y, PLCXD1, PPP2R3B, PUDP, RGPD2, RPS4X, RPS4Y2, SMIM24, SPESP1, STS, TAX1BP1, TMSB4Y, USP9Y, UTY, ZBED1, ZFX, ZFY, ZRSR2

Column: Table1.XLSX-Frontal_Cortex-Symbol
Genes (34): ACAT2, ASMTL, CD99, DDX3X, DHRSX, EIF1AY, EIF2S3, GTPBP6, HSFY1, KDM5C, KDM5D, KDM6A, KRTAP24-1, NLGN4Y, NLRP2, PCDH11X, PCDH11Y, PLCXD1, PPP2R3B, PUDP, RGPD2, RPS4X, RPS4Y2, SMIM24, SPESP1, STS, TAX1BP1, TMSB4Y, USP9Y, UTY, ZBED1, ZFX, ZFY, ZRSR2
